Gene lists read by software from the paper's tables and supplementary files (Rummagene). Names were converted to human gene symbols, whatever the organism studied; row order is not kept.

Genes (10): ABCB1 ABCG2 CYP1A2 CYP2C9 CYP2D6 CYP3A4 CYP3A5 SLCO1B1 SLCO1B3 SULT2A1
Column: fphar-14-1212986.pdf-0-Biomarkers

Genes (8): AKT1 AURKA CBLIF CCND1 CDK4 CDKN2A ERBB2 MST1R
Column: fphar-14-1212986.pdf-4-Biomarker

Paper: PMC10354263
